Paper: PMC7829132
Source: Rummagene, which extracts columns of genes from supplementary tables. Genes are given as human symbols even where the study used another organism, and not in the table's order.

Column: jir-14-141.nxml--Marker
Caption: changes in expression of CD markers between NB4 and HL-60 cells upon ATRA differentiation (**Table 4**)  Changes in Expression of CD Markers on HL-60 and NB4 Cells Upon ATRA Differentiationa, as Described by Barber et al159CD45CD45ROCD53CD54CD64CD65CD66cCD95CD117CD126CD138TCRα/β
Genes (9): CD14, ANPEP, CD38, CD44, CD9, SPN, ITGB1, CD36, PECAM1

Column: jir-14-141.nxml--Marker_1
Genes (9): CEACAM6, CD53, KIT, PTPRC, IL6R, FAS, FCGR1A, SDC1, ICAM1
